Paper: PMC9886283 (part 185 of 238)
Gene lists read by software from the paper's tables and supplementary files (Rummagene). Names were converted to human gene symbols, whatever the organism studied; row order is not kept.

Column: Table1.XLSX-target_module_dn_symbol-Unnamed_142
Caption: Click here for additional data file
Genes (2473): AATF ABCC6 ABCD2 ABCF3 ABHD4 ABHD8 ABI3BP ABRAXAS2 ABTB2 ACACA ACAD10 ACADL ACAT1 ACAT2 ACE ACHE ACLY ACOT7 ACOT9 ACP3 ACP6 ACSL3 ACTB ACTL6B ACTR6 ACTR8 ACVRL1 ADA2 ADAM11 ADAM17 ADAM19 ADAMTS3 ADAMTS6 ADAMTSL2 ADAMTSL3 ADARB2 ADCY6 ADCY8 ADCY9 ADD1 ADGRA3 ADGRG2 ADGRL1 ADH5 ADI1 ADIRF ADISSP ADM ADNP ADORA3 ADRM1 ADTRP AFG3L2 AGBL5 AGO2 AGO4 AGPAT2 AGPAT4 AHCTF1 AHDC1 AIMP2 AK2 AKAP12 AKAP5 AKAP7 AKAP8 AKR1B1 AKR7A2 AKT1 ALAS1 ALDH18A1 ALDH1B1 ALDH1L1 ALDH3B1 ALDH6A1 ALDOA ALDOB ALG5 ALMS1 ALOXE3 AMD1 AMOT AMPH AMT AMZ2 ANAPC1 ANAPC5 ANGPT2 ANGPTL2 ANKMY1 ANKMY2 ANKRD11 ANO2 ANP32B ANPEP ANTXR1 ANXA2 ANXA3 ANXA5 ANXA6 ANXA7 AOC2 AP1S2 AP2M1 AP2S1 APBB1IP APEX1 APEX2 APH1B APIP APOC1 APOO APP APPBP2 APRT APTX AQP7 ARAF ARAP1 ARAP2 ARB2A ARF1 ARF4 ARFIP2 ARHGAP10 ARHGAP11A ARHGDIA ARHGEF1 ARHGEF11 ARHGEF2 ARHGEF28 ARHGEF4 ARID3A ARID4B ARIH2 ARL1 ARL4C ARL6IP5 ARMC1 ARMC6 ARMCX1 ARNT2 ARPC1A ARPC2 ARPC4 ARPC5L ARPP19 ARSF ARVCF ASB13 ASB6 ASB9 ASCC1 ASCC3 ASF1A ASF1B ASPA ASPM ASPSCR1 ASTN1 ATAD2 ATAT1 ATF1 ATF4 ATF6B ATG2A ATG5 ATMIN ATOSB ATOX1 ATP13A2 ATP1B1 ATP1B2 ATP1B3 ATP2A3 ATP5F1A ATP5F1C ATP5F1D ATP5F1E ATP5IF1 ATP5MG ATP5MJ ATP6V0A1 ATP6V0B ATP6V1B2 ATP6V1D ATP8B2 ATRNL1 ATXN10 AURKA AURKB AVPR1A B2M B3GALT2 B3GNT3 B4GALNT1 B4GALT5 B4GAT1 BABAM1 BABAM2 BAG3 BAIAP2 BAIAP3 BANF1 BATF3 BAZ1A BBS4 BCAP31 BCL2L1 BCL2L10 BCL7B BCLAF1 BDH2 BECN1 BEST1 BFSP1 BICD1 BIN1 BIRC5 BLMH BLTP2 BLVRA BMI1 BNC1 BNIP3 BNIP3L BRAP BRD2 BRD8 BRF2 BRINP1 BRIX1 BRPF1 BRWD1 BTBD8 BTN3A1 BTN3A2 BUB1 BUB1B BUB3 BUD31 BZW1 C11orf24 C19orf53 C1GALT1C1 C1QB C1QL1 C1R C1RL C1S C1orf216 C2CD5 C3AR1 C4BPA C9orf40 C9orf78 CA12 CA14 CACFD1 CACNA1C CACNA2D3 CACNB1 CALM3 CALU CAMK1G CAMK2A CAMKK2 CANT1 CANX CAP1 CAPN11 CAPNS1 CAPZA2 CARD8 CARM1 CASC3 CASD1 CASK CASP10 CASP6 CASS4 CAST CAV1 CAVIN3 CBR4 CBX5 CBX6 CBX7 CCDC102B CCDC121 CCDC15 CCDC177 CCDC28B CCDC86 CCL16 CCL21 CCL23 CCN2 CCN5 CCNB1 CCNB2 CCNE2 CCNG2 CCNI CCNJL CCP110 CCPG1 CCRL2 CCT3 CCT4 CD151 CD163 CD164 CD200 CD226 CD2BP2 CD302 CD320 CD37 CD44 CD59 CD6 CD72 CD83 CD8A CDC123 CDC14B CDC16 CDC23 CDC25B CDC42 CDC42EP4 CDC42SE1 CDC45 CDC5L CDC7 CDCA4 CDCA8 CDH11 CDH13 CDH15 CDH16 CDH2 CDH22 CDH5 CDIP1 CDK1 CDK10 CDK19 CDK2AP1 CDK4 CDKN1C CDKN3 CDON CDS2 CDT1 CEBPB CEBPD CEMIP2 CENPA CENPF CENPM CEP112 CEP15 CEP162 CEP170 CEP43 CEP76 CERS4 CES2 CETN3 CFAP74 CGRRF1 CHAC1 CHD8 CHEK2 CHERP CHGA CHMP2B CHMP4A CHPT1 CHRNA10 CHST1 CHST10 CIB2 CINP CIRBP CKAP4 CKAP5 CKS1B CKS2 CLCF1 CLDN18 CLDN5 CLDN7 CLDND1 CLEC10A CLIC2 CLIC4 CLINT1 CLIP4 CLK2 CLNS1A CLOCK CLPB CLSTN1 CLTB CLTC CLUH CMC2 CNDP2 CNGA1 CNIH4 CNKSR2 CNNM1 CNNM2 CNOT6 CNOT9 CNP CNR1 CNTLN COA1 COCH COG2 COG4 COG7 COL5A3 COL7A1 COL8A2 COL9A3 COLQ COMMD4 COMMD8 COPS6 COQ10B COQ2 COQ3 CORO1A COTL1 COX10 COX15 COX6B1 COX6C COX7A2 COX7C COX8A COXFA4L2 CPA4 CPE CPLANE1 CPM CPNE3 CPTP CREB5 CREBBP CRELD1 CRHBP CRK CRLF3 CROCC CRTAP CRY1 CRY2 CRYBG2 CRYL1 CRYZ CSDE1 CSE1L CSF1R CSF2 CSF3 CSF3R CSK CSNK1A1 CSRNP3 CSRP1 CTNND1 CTSA CTSB CTSD CTSF CTSL CTSO CTSS CUBN CUL4B CUTC CWH43 CX3CR1 CXCL1 CXCL8 CXXC4 CYB561 CYCS CYFIP1 CYP2C18 CYP2C9 CYP39A1 CYP4F11 CYP7B1 CYTH1 CYTH2 DAGLA DAPK2 DAZAP2 DBF4 DBF4B DBR1 DCAF10 DCAF4 DCLRE1B DCP2 DCTD DCTN2 DDAH1 DDHD2 DDIT3 DDIT4 DDR1 DDT DDX17 DDX18 DDX23 DDX25 DDX31 DDX39A DDX3X DECR1 DEF6 DEFB1 DEGS1 DEK DENND1A DENND1B DENND2B DENND5B DENND6B DEPDC5 DESI1 DFFA DHCR24 DHDDS DHRS7 DHX15 DHX32 DHX34 DHX57 DHX9 DIDO1 DIPK2B DKC1 DKK2 DLG3 DLGAP5 DLK2 DLX5 DMAC2 DMAC2L DMPK DNAI2 DNAI4 DNAI7 DNAJA1 DNAJA3 DNAJB1 DNAJB4 DNAJC10 DNAJC11 DNAJC13 DNAJC17 DNAJC28 DNAJC9 DNM2 DNMT3A DOCK1 DOK1 DOK3 DPAGT1 DPYSL2 DR1 DRC3 DRG1 DRICH1 DSCAM DSN1 DSTYK DTNB DTX4 DTYMK DUSP14 DYNC1LI1 DYNC1LI2 DYNLL1 DYNLT3 E2F8 E4F1 EBF2 EBP ECD ECH1 ECHS1 ECI2 ECM2 ECT2 EDF1 EDN3 EDNRA EED EEF1A1 EEF1B2 EEF1D EEF2 EEIG1 EFEMP2 EFNA4 EFR3A EHBP1 EHD1 EIF1AX EIF3B EIF3F EIF3I EIF3K EIF3M EIF4A1 EIF4B EIF4E EIF4EBP1 EIF4G1 EIPR1 ELAPOR1 ELF5 ELK3 ELMO1 ELOVL1 ELOVL4 ELOVL6 ELP5 ELSPBP1 EMC2 EMC6 EMC8 EML4 ENDOU ENO1 ENO2 ENOPH1 ENOSF1 ENOX2 ENTPD7 ENTR1 ENTREP1 EP300 EPB41L4B EPHA5 EPHB6 EPS8 ERAL1 ERBB4 ERH ERI3 ERLIN1 ERN1 ERO1A ERO1B ERP29 ESRP2 ESYT1 ETF1 ETFB ETNPPL ETV3 EXOC7 EXOSC9 EXT1 EXTL1 EZH1 EZH2 EZR FAAH FAM111A FAM114A2 FAM120A FAM124B FAM131A FAM149B1 FAM162A FAM169A FAM222B FAM50A FANCI FAP FARS2 FASN FASTK FASTKD4 FBL FBXL5 FBXL7 FBXO21 FBXO28 FBXO5 FBXO7 FBXW4 FCGR2C FCGRT FCN1 FDFT1 FDPS FER FERMT2 FEZF2 FGF14 FH FHL2 FHL3 FICD FIS1 FKBP11 FKBP1A FKBP4 FKRP FLAD1 FLCN FLRT2 FN1 FNDC4 FOLR3 FOXC2 FOXD2 FOXG1 FOXK2 FOXM1 FOXN3 FPGS FRAT1 FRG1 FRMD4A FRMPD1 FRMPD4 FRY FSCN1 FSTL1 FTL FUT1 FXYD5 FZD3 FZD5 FZR1 G3BP1 G3BP2 G6PC3 G6PD GAA GAB1 GAB2 GABRA1 GABRD GALE GALK2 GALNT10 GALNT11 GALNT14 GAR1 GATAD2A GATD3 GBX2 GCA GCAT GCC1 GCH1 GCK GCKR GCN1 GCNT1 GCNT3 GDAP2 GDI2 GEMIN2 GFAP GGA3 GGCX GID4 GINS1 GJA1 GJB3 GK3 GLB1 GLG1 GLIPR1 GLS GLUL GMDS GMFG GMPR GNA12 GNAS GNB2 GNB5 GNE GNL3L GNPDA1 GOLGA8H GOLPH3 GOLPH3L GOLT1B GON4L GPATCH1 GPATCH2 GPATCH2L GPATCH3 GPATCH8 GPC1 GPHN GPKOW GPLD1 GPN3 GPR132 GPR157 GPR162 GPR171 GPR19 GPR20 GPR3 GPR63 GPR65 GPR85 GPRASP3 GPRIN2 GPS1 GPSM2 GPT GPX1 GPX2 GRAMD4 GRAP GRB10 GRB14 GRIA3 GRIK2 GRIN1 GRM1 GRM3 GRN GRPEL1 GRSF1 GSS GSTA3 GSTM3 GSTP1 GTF2E1 GTF2E2 GTF3C3 GTPBP8 GTSE1 GUK1 GZMH H2AX H2BC9 HACD3 HADHB HAND2 HAPLN1 HAT1 HAUS4 HBP1 HCFC1R1 HDAC2 HEATR1 HELLS HERC4 HES2 HEXB HFE HIC1 HIGD1A HINT1 HK3 HLTF HLX HMG20A HMG20B HMGA1 HMGB3 HMGCS1 HMGN1 HMGN2 HNRNPA3 HNRNPD HNRNPDL HNRNPH1 HNRNPM HNRNPR HNRNPU HOXA3 HOXA6 HOXC6 HOXD3 HPCA HPF1 HPGD HPS4 HPS6 HPSE2 HRAS HRK HS2ST1 HSD17B10 HSD17B7 HSD17B8 HSF4 HSP90B1 HSPA13 HSPA1A HSPA2 HSPA8 HSPB3 HSPB6 HSPBP1 HSPD1 HSPG2 HTATIP2 HTRA1 HYAL2 HYAL4 IARS1 IARS2 IBTK ICA1 ICAM5 ID2 IDH2 IDH3A IDI1 IFI44L IFITM2 IFITM3 IFNGR1 IFNGR2 IFT122 IFT140 IFT25 IGF1 IGF2BP2 IGFBP7 IGSF3 IKBKG IL10RA IL11 IL15RA IL1RAPL1 IL23A IL24 IL32 IL36R IL6ST ILF2 ILK ILRUN IMMT IMPA2 IMPDH2 INA ING2 ING4 INHBA INO80B INPP5A INSIG1 INSIG2 INSL3 INSR IPO5 IPO7 IPO8 IQCE IQGAP1 IQSEC3 IRAK1 IRAK4 IRF2 IRF6 IRF8 ISCU ISOC2 ITGA6 ITGA8 ITGAE ITGB1BP1 ITGB3BP ITGB4 ITGB5 ITPA ITPKA ITPKC ITPRID2 IZUMO4 JADE1 JAG1 JAK1 JAM2 JCHAIN JMJD1C JMJD6 JPT1 JTB JUN JUNB KALRN KARS1 KAT5 KAT7 KATNIP KCNA5 KCNAB2 KCND3 KCNJ10 KCNJ3 KCNJ6 KCNK15 KCNMA1 KCNMB1 KCNMB3 KCNN3 KCNV1 KCTD14 KCTD20 KCTD9 KDELR1 KDELR2 KDM3A KDM5A KEAP1 KHDRBS1 KIAA0040 KIAA1549L KIF11 KIF18A KIF18B KIF20A KIF2C KIF4A KITLG KLC2 KLF2 KLF8 KLHL7 KLK13 KLRD1 KLRG1 KMT5B KNTC1 KPNA5 KPNB1 KRABD4 KRT10 KRT32 KRT37 KRT7 KRT75 KRT76 KRT8 KYAT1 KYAT3 L3MBTL1 LAMB1 LAMC1 LAMC3 LANCL1 LAPTM4B LARP4 LARP4B LARP7 LATS1 LBR LCK LCMT2 LCOR LDB1 LDB3 LDHB LEP LEPROT LETM1 LFNG LGALS3 LIF LIG1 LILRA5 LILRB2 LILRB5 LIMD2 LIMK2 LIN37 LMBR1L LMNB1 LNPEP LOX LPAR1 LRCH3 LRFN3 LRIG2 LRP10 LRPPRC LRRC17 LRRC32 LRRC41 LRRC49 LRRC59 LRRK1 LSG1 LSM2 LSM3 LSM4 LSM5 LSM6 LSM7 LST1 LTBP2 LUC7L3 LUZP1 LY6H LY75 LY96 LYRM4 LYZ LZTFL1 MACF1 MAD2L1 MAD2L1BP MAEA MAF MAFF MAG MAGED1 MAGOH MAGT1 MAK MAK16 MAN1A2 MAN1C1 MAN2B1 MAP1A MAP1B MAP2 MAP2K2 MAP2K3 MAP3K11 MAP3K4 MAP3K5 MAP3K7CL MAP3K8 MAP4 MAP4K1 MAP4K3 MAP4K4 MAP9 MAPK1 MAPK10 MAPK6 MAPK8IP2 MAPKBP1 MAPRE2 MARCO MARF1 MAT2A MAT2B MAX MBIP MBTD1 MBTPS2 MC4R MCC MCCC2 MCF2 MCFD2 MCM10 MCM3 MCMBP MCOLN3 MCRS1 MCUR1 MDH2 MDM2 MDM4 MECP2 MED1 MED13 MED20 MED21 MED27 MED28 MED8 MEIS2 MELK MEOX2 MEPCE MEST METTL13 METTL4 METTL5 MFNG MGAT2 MGAT3 MGST2 MIA3 MID2 MIEF1 MIF MINDY3 MLC1 MLEC MLX MMP2 MMP28 MN1 MNAT1 MNT MOB3B MOBP MOCS2 MOG MOGS MON2 MORC2 MORC4 MOSPD1 MPC1 MPG MPHOSPH9 MPZL1 MRM1 MRM2 MRPL12 MRPL19 MRPL20 MRPL3 MRPL39 MRPL40 MRPL42 MRPL58 MRPL9 MRPS12 MRPS15 MRPS16 MRPS2 MRPS22 MRPS30 MRPS31 MRPS33 MRPS34 MRPS35 MRPS7 MSH3 MSL1 MSMO1 MSN MSR1 MSRA MSRB1 MSRB2 MTA1 MTAP MTDH MTFR1 MTHFD2 MTHFS MTHFSD MTMR14 MTPAP MTSS2 MUL1 MVK MXD3 MXRA5 MYBL2 MYBPH MYCBP2 MYCT1 MYDGF MYL6B MYNN MYO16 MYO1D MYO1F MYO5C MYOC MYOF MYOM1 MYOZ1 MYRF MZF1 MZT2A NAAA NACAD NADK NADSYN1 NAGA NAP1L1 NAP1L4 NAPA NAV3 NAXD NBAS NBL1 NBN NCAN NCAPG NCAPG2 NCAPH NCBP1 NCBP2 NCKIPSD NCOA4 NCOA6 NDUFA1 NDUFA3 NDUFAF1 NDUFB1 NDUFB11 NDUFB8 NDUFC1 NDUFS8 NDUFV1 NDUFV2 NEB NEBL NECAB2 NECTIN1 NEDD4 NEDD4L NEIL3 NEK4 NELFB NENF NEU1 NEU3 NEURL1 NFIC NFKB1 NFU1 NFYC NGDN NHERF2 NHLH1 NHP2 NID1 NIN NIPA2 NIPSNAP1 NIPSNAP3B NLE1 NLGN4Y NLK NME4 NMT1 NMU NOC2L NOC3L NONO NOP10 NOP56 NOTCH1 NOTCH3 NOVA1 NPC2 NPDC1 NPIPB3 NPM1 NPRL2 NPTN NPTX2 NPY NQO1 NR2E1 NR2F6 NR6A1 NRBF2 NRG1 NRIP1 NRL NSD3 NSF NSL1 NSMAF NSMCE4A NSMF NT5C NT5DC2 NUCB1 NUCB2 NUDT1 NUDT13 NUDT2 NUMA1 NUP37 NUP54 NUP85 NUP88 NUP98 NXT1 OAS1 OCEL1 ODF2 OGA OGG1 OIP5 OLFML1 OLFML2A OLFML3 OMD OMG OR12D3 ORC2 ORC3 ORC6 OSBPL8 OXA1L OXLD1 P2RX7 P2RY13 P2RY14 PABPC1 PAFAH1B1 PAFAH2 PAIP1 PALM PARL PARP1 PARP11 PARP12 PARP2 PASK PAX3 PAXIP1 PBK PCBD1 PCBP4 PCDH7 PCDHA9 PCDHGC3 PCK2 PCLAF PCM1 PCMTD2 PCNA PCNT PCNX1 PCNX2 PCTP PCYOX1 PCYOX1L PCYT1B PDCD1LG2 PDCD2 PDCD5 PDE4A PDE4D PDE5A PDE6B PDIA2 PDIA4 PDIA5 PDK2 PDLIM2 PDLIM3 PDPR PDS5A PDZD7 PDZRN3 PEBP1 PEG10 PELI1 PELO PEPD PEX5L PFDN6 PFKFB2 PFKP PFN1 PGAM1 PGAP1 PGAP3 PGLS PGM1 PGPEP1 PGRMC1 PHACTR4 PHB1 PHB2 PHC1 PHC3 PHKB PHKG1 PHYH PHYHIP PI4K2A PI4KA PICALM PIGC PIGH PIGK PIGL PIGP PIGR PIGV PIK3C2A PIK3C2G PIK3CA PIK3R4 PIM2 PIN4 PIP4K2B PITPNA PITRM1 PJA2 PKD1 PLA2G4A PLAGL2 PLAUR PLCH2 PLD3 PLEKHA2 PLEKHB2 PLEKHF1 PLEKHF2 PLEKHM1 PLK1 PLK2 PLK4 PLOD3 PLPP2 PLS1 PLSCR4 PLVAP PLXNA1 PLXNB2 PMEPA1 PMF1 PMM2 PMPCB PNISR PNKP PNMA1 PNMA2 PNN PNO1 PNP PNPLA4 PNRC1 POFUT1 POGK POGLUT1 POLA1 POLA2 POLDIP2 POLE3 POLG2 POLH POLR2C POLR2F POLR2I POLR2J POLR3F POLR3K POPDC2 POT1 POU3F3 PPA1 PPAT PPFIA4 PPFIBP1 PPIA PPIH PPM1G PPM1H PPOX PPP1CA PPP1R37 PPP2R1A PPP2R2A PPP2R3C PPP2R5E PPP3CA PPP5C PRC1 PRDM1 PRDM13 PRDX1 PRDX6 PRELID3B PRIM1 PRKACA PRKCA PRKD3 PRKG1 PRKX PRMT1 PRMT5 PROSER1 PRPF4 PRPS2 PRPSAP1 PRR13 PRR3 PRR5 PRRC2A PRSS16 PRSS23 PRUNE1 PRX PSAT1 PSIP1 PSMA3 PSMA4 PSMA7 PSMB5 PSMB6 PSMB8 PSMC1 PSMD11 PSMD14 PSMD3 PSMD4 PSMD9 PSME3 PSME4 PSMG1 PSMG2 PSPH PSTPIP1 PTAFR PTBP1 PTCH2 PTDSS1 PTER PTGDS PTGES2 PTGS1 PTK2 PTK2B PTMA PTP4A1 PTPN1 PTPN11 PTPN2 PTPN3 PTPN4 PTPRC PTPRF PTPRH PTPRR PTPRT PUS7 PVALB PWP1 PXDN PXMP2 PYCR1 PYGL PYROXD1 QDPR QPRT QRSL1 QSOX1 QTRT1 R3HCC1L R3HDM4 RAB11B RAB11FIP3 RAB15 RAB22A RAB40B RAB5A RAB5IF RAB6B RABAC1 RABEP1 RABGGTB RACGAP1 RAD50 RAF1 RALB RALGDS RAN RANBP1 RAP1GDS1 RAPSN RARB RARRES1 RASL11B RASL12 RBBP4 RBBP7 RBFOX2 RBL1 RBM23 RBM25 RBM34 RBM41 RBM6 RBMX RBX1 RCBTB2 RCC1L RCHY1 RDX RECQL4 REEP4 REPIN1 RFC2 RFC4 RFC5 RFK RFTN1 RFX3 RFX5 RFXANK RGCC RGS16 RGS17 RGS20 RGS6 RHCE RHOA RHOBTB3 RHOT2 RIOX2 RIPK1 RIPOR1 RIPOR2 RMC1 RMDN1 RMND5A RNASEH1 RNASEH2A RNASEL RNASET2 RNF122 RNF125 RNF138 RNF144A RNF146 RNF19B RNF2 RNF208 RNF38 RNF4 RNF5 RNMT RNPS1 RO60 ROGDI RPA1 RPA2 RPAP2 RPGRIP1L RPH3AL RPIA RPL12 RPL13 RPL19 RPL22 RPL23A RPL26 RPL27 RPL27A RPL28 RPL30 RPL31 RPL34 RPL36 RPL36AL RPL37 RPL37A RPL7A RPLP1 RPN1 RPP30 RPRD2 RPS12 RPS13 RPS14 RPS15A RPS2 RPS20 RPS21 RPS23 RPS24 RPS25 RPS27 RPS27A RPS27L RPS3A RPS4X RPS4Y1 RPS5 RPS6 RPS6KA1 RPS6KA6 RPS7 RPS8 RPS9 RPSA RPUSD2 RRAGA RRAGC RRAS RRM1 RRN3 RRP15 RRP1B RRP7A RRP8 RSBN1 RSL1D1 RSL24D1 RSRC2 RTCA RTN1 RTN2 RTP4 RUBCN RUBCNL RUNDC3A RUSC2 RUVBL1 RUVBL2 RWDD2B RWDD3 RXRG RXYLT1 RYR3 S100A6 S100A8 S1PR4 SAC3D1 SACM1L SACS SAMM50 SAR1A SART3 SCAF8 SCAMP4 SCAMP5 SCAND1 SCARF1 SCCPDH SCEL SCG2 SCGN SCLY SCML2 SCN1B SCN4A SCPEP1 SCUBE2 SDAD1 SDC1 SDC4 SDF2 SDHAF3 SDHB SDHC SDHD SEC13 SEC16A SEC23A SEC24A SEC61A1 SEC61G SEC63 SECISBP2L SEH1L SELENBP1 SELENOT SELENOW SEMA5A SEMA6C SENP7 SEPHS1 SERINC1 SERPINB13 SERPINB7 SERPINB8 SERPINB9 SERPINI1 SERTAD3 SESN1 SETBP1 SETD2 SETD6 SF3A1 SF3B1 SF3B2 SF3B3 SFPQ SFT2D2 SGCA SGSM2 SH2D3A SH3GLB1 SH3PXD2A SH3YL1 SHB SHC1 SHOX2 SHQ1 SHROOM2 SHTN1 SIAH2 SIDT2 SIGLEC8 SIGLEC9 SINHCAF SIRT4 SIRT5 SIRT7 SIVA1 SIX2 SKAP2 SKIC2 SKIC8 SKP1 SLBP SLC12A9 SLC14A1 SLC14A2 SLC15A3 SLC16A4 SLC19A1 SLC19A2 SLC1A2 SLC1A6 SLC20A2 SLC24A2 SLC24A3 SLC25A14 SLC25A15 SLC25A28 SLC25A32 SLC25A38 SLC25A5 SLC25A6 SLC26A6 SLC27A6 SLC2A11 SLC30A1 SLC30A9 SLC31A2 SLC35A1 SLC35B1 SLC35D2 SLC35E3 SLC35F6 SLC38A10 SLC38A2 SLC38A7 SLC41A3 SLC4A2 SLC4A3 SLC52A1 SLC6A16 SLC6A6 SLC7A1 SLC7A4 SLC7A7 SLC8A1 SLC9A1 SLC9A2 SLC9A8 SLC9D1 SLCO1A2 SLCO3A1 SLF2 SLIRP SLPI SMAD2 SMARCA4 SMARCA5 SMARCC1 SMARCC2 SMARCD2 SMARCD3 SMC1A SMC2 SMC4 SMC6 SMCHD1 SMNDC1 SMO SMPDL3B SMURF1 SMYD3 SNAPC1 SNAPC4 SNCAIP SNCB SND1 SNF8 SNPH SNRNP27 SNRNP40 SNRPA SNRPB SNRPC SNRPD1 SNRPD3 SNRPE SNRPF SNU13 SNUPN SNX10 SNX17 SNX24 SNX6 SNX7 SOBP SOCS7 SOD3 SORBS3 SORD SOX10 SOX13 SOX18 SOX3 SP1 SP3 SPAG5 SPARC SPATA2 SPCS1 SPDL1 SPG21 SPHK1 SPHK2 SPI1 SPINT1 SPINT2 SPR SPRED2 SPSB1 SPTAN1 SQSTM1 SRGAP3 SRM SRP54 SRP72 SRP9 SRPRA SRRT SRSF10 SRSF11 SRSF3 SRSF5 SS18L2 SSB SSBP3 SSR1 SSR3 SSR4 ST18 ST3GAL6 ST8SIA3 ST8SIA4 STAG2 STAMBP STAT2 STEAP1B STIM1 STK24 STK25 STK39 STON1 STRAP STUB1 STX2 STX4 STX6 STXBP5L STXBP6 SUCLG2 SUCO SUGP1 SULF1 SULT1A2 SULT4A1 SUN1 SUOX SUPT16H SUPT20H SUSD4 SUV39H1 SUZ12 SYK SYNDIG1 SYNGR1 SYNJ1 SYNJ2BP SYNPO SYT5 SZT2 TAB2 TACC3 TAF1D TAGLN TANC2 TARS1 TAS2R16 TBC1D15 TBC1D30 TBC1D4 TBC1D5 TBCE TBL1XR1 TBP TBPL1 TBX21 TBX5 TBX6 TCEAL2 TCERG1 TCIM TCP11L1 TCTN3 TDP1 TEAD1 TEAD4 TECR TEF TENM3 TENT4A TENT5C TEP1 TERF1 TERF2IP TES TEX14 TEX261 TEX30 TFB2M TFCP2 TFDP1 TFIP11 TFPI TGFA TGFB3 TGFBRAP1 TGM2 THADA THAP11 THAP12 THAP3 THBD THEMIS2 THNSL1 THOP1 THRA THY1 TICAM1 TIMELESS TIMM10 TIMM13 TIMM17B TIMM9 TIMP1 TIPIN TK2 TLE1 TLK1 TLK2 TM4SF5 TM6SF1 TM9SF2 TM9SF3 TMBIM6 TMCC2 TMCO6 TMED10 TMED3 TMED9 TMEM109 TMEM120B TMEM147 TMEM151B TMEM158 TMEM160 TMEM168 TMEM223 TMEM248 TMEM258 TMEM267 TMEM33 TMEM39A TMEM43 TMEM87A TMEM9B TMLHE TMPO TMX1 TMX4 TNF TNFAIP2 TNFRSF10D TNFRSF12A TNFRSF21 TNFSF12 TNFSF15 TNIK TNIP1 TNKS2 TNN TNNI3 TNNT1 TNNT3 TNPO1 TOE1 TOMM34 TOP2A TOP6BL TOR1A TOR3A TOR4A TP53 TP53BP1 TP53I11 TP73 TPCN1 TPD52 TPGS2 TPI1 TPP1 TRA2A TRA2B TRADD TRAF3IP2 TRAP1 TRAPPC3 TRAPPC8 TREX2 TRIAP1 TRIB1 TRIM14 TRIM2 TRIM23 TRIM38 TRIM52 TRIM62 TRIP10 TRMT112 TRMT13 TRMT61A TRMT61B TRO TRPC4 TRPC6 TRRAP TSEN2 TSEN34 TSFM TSKS TSLIG3A TSPAN15 TSPAN3 TSPAN4 TSPYL4 TSPYL5 TSR1 TSR2 TST TTC12 TTC17 TTC3 TTC38 TTC4 TTI1 TTLL1 TUBA1A TUBA1B TUBB TUBB2B TUBB3 TUBB6 TUBG1 TUBGCP3 TUBGCP4 TULP4 TUT7 TWF2 TWSG1 TXLNA TYMP TYMS TYRP1 TYW1 U2AF1 U2AF2 UAP1 UBA2 UBA52 UBE2A UBE2B UBE2C UBE2D1 UBE2D2 UBE2D4 UBE2L3 UBE2O UBE2S UBE2W UBE2Z UBE3C UBE4B UBTF UBXN1 UCHL1 UCKL1 UFC1 UFD1 UFM1 UGCG UGGT1 UMPS UNC119 UNC13A UNC93B1 UNG UQCC1 UQCR10 UQCRH URB2 URI1 URM1 USF2 USP1 USP12 USP21 USP22 USP27X USP34 USP36 USP49 USP8 UTP18 UTP20 UTP25 UTP6 VAMP1 VAMP4 VAPA VAPB VAT1 VBP1 VCL VCP VCPIP1 VCPKMT VDAC1 VDAC2 VEGFA VEZF1 VGF VHL VIM VIPR2 VKORC1 VOPP1 VPS13C VPS26A VPS28 VPS39 VRK1 VSIG4 VWA5A WAPL WAS WASF1 WASHC4 WDHD1 WDR1 WDR12 WDR4 WDR45 WDR48 WDR6 WDR82 WDTC1 WFS1 WHRN WLS WNT6 WRN WSB1 WSB2 WTAP WWTR1 XBP1 XK XPO1 XPO6 XPOT XRCC1 XRCC4 XRCC5 YARS2 YBX1 YBX3 YIPF3 YIPF4 YIPF5 YIPF6 YJU2B YME1L1 YPEL1 YRDC YTHDF2 YWHAB YWHAE ZBTB1 ZBTB11 ZBTB25 ZBTB3 ZBTB5 ZBTB7A ZC2HC1C ZC3H13 ZCCHC14 ZDHHC6 ZFAND3 ZFP2 ZFR2 ZHX2 ZKSCAN3 ZMIZ2 ZMYM3 ZMYM4 ZMYND10 ZNF135 ZNF136 ZNF154 ZNF180 ZNF215 ZNF227 ZNF248 ZNF254 ZNF267 ZNF276 ZNF33B ZNF34 ZNF343 ZNF354A ZNF365 ZNF395 ZNF415 ZNF428 ZNF440 ZNF473 ZNF557 ZNF589 ZNF623 ZNF669 ZNF706 ZNF74 ZNF771 ZNF783 ZNF804A ZNF83 ZNF839 ZNF93 ZNHIT3 ZNRD2 ZSCAN32 ZWILCH
